Paper: PMC3951050
Gene lists read by software from the paper's tables and supplementary files (Rummagene). Names were converted to human gene symbols, whatever the organism studied; row order is not kept.

Column: TSWJ2014-646840.nxml--Mix_ID; TSWJ2014-646840.nxml--S_No
Caption: substitute for cement than in concrete containing copper slag as substitute for fine aggregate. **Table 6**  Experimental results from the present study1.10S20S211.00S23S240.98S26S27
Genes (19): FAU, HTR1E, PSMD1, RPS13, RPS15, RPS16, RPS17, RPS18, RPS19, RPS20, RPS21, RPS23, RPS24, RPS25, RPS26, RPS27, RPS28, RPS29, RPS5

Column: TSWJ2014-646840.nxml--Ratio_1
Caption: substitute for cement than in concrete containing copper slag as substitute for fine aggregate. **Table 6**  Experimental results from the present study1.10S20S211.00S23S240.98S26S27
Genes (6): RPS20, RPS21, RPS23, RPS24, RPS26, RPS27
